Gene lists read by software from the paper's tables and supplementary files (Rummagene). Names were converted to human gene symbols, whatever the organism studied; row order is not kept.

Genes (5): HNRNPD PHF6 RBMXL1 RPS8 SNRPB
Column: ijms-16-22456.nxml--Description
Caption: gel bands yielded a list of proteins specific to the 5′–3′ U-S1 RNA sample (**Table 1**)  Protein identification by mass spectrometryPHF6RBMXL1HNRNPDSNRPBRPS8

Paper: PMC4613318
